Paper: PMC11717488
Gene lists read by software from the paper's tables and supplementary files (Rummagene). Names were converted to human gene symbols, whatever the organism studied; row order is not kept.

Column: PATH-265-123-s001.xlsx-Table_S2-Table_S2_Genes_investigated_by_TWIST_capture_and_NGS
Genes (30): ARID5B, ANKRD11, BIRC3, APC, BCL7A, ARID1A, BRAF, BCL2, ABCA3, ARID1B, BCL10, ATM, AFF3, ABCA10, BANK1, BCR, BCL6, BCL11A, ACKR4, ANXA1, ATP6V1B2, BCAT1, ADGRL2, B2M, ABCA6, ACKR3, ARID4B, ATP6AP1, ADORA3, BCOR

Column: PATH-265-123-s001.xlsx-Table_S2-Unnamed_1
Genes (30): CCR7, CDKN1B, CCR8, CD83, CCR3, CCRL2, CD79B, CCR4, CCR1, CDKN2A, CD79A, CCR5, BRCA2, CCR9, CDC73, BTK, CARD11, CCND3, CA8, CCR6, CD19, CD36, BTG1, C4B_2, CD70, C2CD2, CCR10, CD274, BTG2, CD58

Column: PATH-265-123-s001.xlsx-Table_S2-Unnamed_2
Genes (30): CREBBP, EIF3J, ETV6, CXCR4, ERBB4, ERCC5, EBF1, ETV1, CPNE1, DDX5, COX10, CXCR5, CUX1, CXCR3, DDX3X, CX3CR1, DNMT3A, CIITA, CYLD, CYSLTR1, ETS1, CTDP1, DUSP2, DDX46, DDX10, CSMD3, EP300, COL12A1, CDKN2B, DTX1

Column: PATH-265-123-s001.xlsx-Table_S2-Unnamed_3
Genes (29): H1-5, GPR87, FOXO1, GRB2, H1-3, H1-4, FXYD6, GPR132, GPR83, QTMAN, FAS, GPR155, EZH2, FOXO3, GPR183, H2AC11, GPR32, FBXW7, H1-2, GPR35, GNA13, GPR174, F2R, GPR55, FOXP1, H2AC17, FNDC3A, GPR34, H2AC6

Column: PATH-265-123-s001.xlsx-Table_S2-Unnamed_4
Genes (30): KMT2C, LGR4, H2BC12, ITPKB, LRP1B, IKBKB, IRF8, ILF3, LGR6, KMT2D, KLF2, IRF4, LPP, IBTK, KRAS, KLHL6, KLHL14, LRRC32, IFI44, IRF2BP2, LTB, HVCN1, ID3, LGR5, HNRNPD, H2BC21, IGLL5, KLHL2, IL10RA, HNRNPDL

Column: PATH-265-123-s001.xlsx-Table_S2-Unnamed_5
Genes (27): NCKIPSD, NFKBIA, MPEG1, MYD88, MLLT3, OSBPL10, MAP3K14, MKI67, NAV1, NRAS, MCL1, NTSR2, LY75, MGA, MALT1, MIB2, NCOR1, NFKBIE, P2RY8, P2RY10, NLRP8, MAP2K1, MEF2B, NOTCH1, MTOR, NOTCH2, NFATC1

Column: PATH-265-123-s001.xlsx-Table_S2-Unnamed_6
Genes (29): QTRT1, PAX5, PRDM1, PCLO, PPM1D, PTPN6, REL, PABPC1, PLEC, RAF1, PIK3CD, PDCD1LG2, PRDM15, REV3L, POU2AF1, PTAFR, RELB, PIM1, PERP, RB1, PTGER4, PAPOLG, PRKCB, PIM2, POU2F2, POLK, RCOR1, PTEN, PLCG2

Column: PATH-265-123-s001.xlsx-Table_S2-Unnamed_7
Genes (30): TCF4, TBL1XR1, SPEN, RRAGC, SF3B1, SUCNR1, SETD2, SPIB, RHOA, RIF1, TET2, SETD1B, TENM2, SLA, S1PR3, S1PR5, STAT6, RGS3, RHPN2, SETBP1, STAT3, SMARCA4, SGK1, SUMO2, S1PR2, SOCS1, TCF3, SOX5, S1PR4, SYK

Column: PATH-265-123-s001.xlsx-Table_S2-Unnamed_8
Genes (30): TFEB, USP28, TMSB4X, WEE1, ZC3H12A, TIAM2, XPO1, TLR2, YY1, TP53, TRRAP, XCR1, ZEB2, TNFRSF14, TNFSF14, TNFRSF11A, TRAF6, ZDHHC18, TOX, VMP1, TRAF3, TFPT, CCN4, TNIP1, ZFAND5, TNFAIP3, ZC3H18, CDC50A, UBE2A, TNFSF13B

Column: PATH-265-123-s001.xlsx-Table_S2-Unnamed_9
Genes (7): ZFHX3, ZFP36L1, ZNF292, ZNF423, ZNF608, ZNF106, ZNF296

Column: PATH-265-123-s001.xlsx-Table_S3-Unnamed_2
Genes (111): PIK3CD, IGLL5, ADGRL2, ABCA10, MYD88, POU2F2, MLLT3, GPR155, KMT2C, POU2AF1, RAF1, NFKBIA, CXCR3, EZH2, BRAF, BANK1, BCL7A, MYC, CSMD3, MAP3K14, PLCG2, DNMT3A, TIAM2, KMT2D, TENM2, FOXP1, FAS, SPIB, TCF4, SOCS1, ETS1, IRF8, MKI67, ZC3H12A, IKBKB, APC, DUSP2, TNFRSF11A, TNFAIP3, PAX5, KLHL6, CCR6, DTX1, H2AC11, PCLO, CD274, NFKBIZ, LRP1B, SF3B1, ARID1B, H1-2, CD70, BCOR, TMSB4X, ARID1A, VMP1, PIM1, OSBPL10, MPEG1, IL10RA, S1PR3, BTG2, H2AC6, GPR34, ID3, B2M, KRAS, CIITA, CD58, CCR4, CD79B, ZFP36L1, PABPC1, TP53, TCF3, TET2, CD83, SOX5, FOXO1, TBL1XR1, H2AC17, P2RY8, MCL1, COX10, TNFRSF14, STAT6, EBF1, SETD1B, CXCR4, KLF2, REV3L, H1-3, H2BC21, PTEN, ATM, ZEB2, STAT3, CTDP1, GNA13, SMARCA4, H2BC12, H1-4, SYK, ARID5B, COL12A1, TRAF3, SGK1, ZFHX3, BCL6, DDX3X, LTB
